Paper: PMC9130929
Gene lists read by software from the paper's tables and supplementary files (Rummagene). Names were converted to human gene symbols, whatever the organism studied; row order is not kept.

Column: fgene-13-872026.nxml--Gene
Caption: scatter map (Figure 10F). The result of SPOCD1 related prognostic genes was shown in **Table 6**  Univariate Cox regression, lasso regression, and multivariate Cox regression were used to identify SPOCD1 related prognostic genesMYO7BMYCLITGB6APOC1TRPM1SPOCK1GALNT6HK3SLITRK6FGF9STRA6KLRC2AJAP1MMP12GTSF1CT83KRT23
Genes (17): AJAP1 APOC1 CT83 FGF9 GALNT6 GTSF1 HK3 ITGB6 KLRC2 KRT23 MMP12 MYCL MYO7B SLITRK6 SPOCK1 STRA6 TRPM1
